Paper: PMC12227668
Source: Rummagene, which extracts columns of genes from supplementary tables. Genes are given as human symbols even where the study used another organism, and not in the table's order.

Column: 41598_2025_Article_7769.nxml-Table_1-Gene
Genes (8): SOD2, GATA4, CYP11A1, STAR, GAPDH, IL6, PRM1, BCL2
